Paper: PMC10793680
Source: Rummagene, which extracts columns of genes from supplementary tables. Genes are given as human symbols even where the study used another organism, and not in the table's order.

Column: KONI_A_2303195_SM7148.xlsx-Table_S4-Table_S4_Genes_in_GO_terms_associated_with_chromatin
Genes (1578): ABRAXAS1, ACTB, ACTL6A, ACTL6B, ACTR5, ACTR6, ACTR8, ADNP, ADNP2, AEBP2, AFF4, AHCTF1, AHR, AHRR, AICDA, AKAP8L, AKIRIN1, AKIRIN2, ALKBH1, ALKBH4, ALX1, ALX3, ALX4, ANKRD17, ANKRD2, ANKRD31, ANP32B, ANP32E, APBB1, APLF, APOBEC1, APTX, AR, ARB2A, ARGFX, ARID1A, ARID1B, ARID2, ARID4A, ARID4B, ARNT, ARNT2, ARRB1, ARX, ASCL1, ASCL2, ASCL3, ASCL4, ASCL5, ASF1A, ASF1B, ASH1L, ASH2L, ASIP, ASXL1, ATAD2, ATF1, ATF2, ATF3, ATF4, ATF5, ATF6, ATF6B, ATF7, ATF7IP, ATF7IP2, ATOH1, ATOH7, ATOH8, ATRX, ATXN7L3, AXIN1, BABAM1, BABAM2, BACC1, BACH1, BACH2, BAG6, BAHD1, BANF1, BANP, BAP1, BARHL1, BARHL2, BARX1, BARX2, BASP1, BATF, BATF2, BATF3, BAZ1A, BAZ1B, BAZ2A, BAZ2B, BBX, BCAS3, BCL11A, BCL11B, BCL7A, BCL7B, BCL7C, BCOR, BCORL1, BEND3, BHLHA15, BHLHA9, BHLHE22, BHLHE23, BHLHE40, BHLHE41, BICRA, BICRAL, BMAL1, BMAL2, BMI1, BNC2, BORCS8-MEF2B, BPTF, BRCA1, BRCC3, BRD1, BRD2, BRD3, BRD4, BRD7, BRD8, BRD9, BRDT, BRMS1, BRMS1L, BRPF1, BRPF3, BSX, BTAF1, BUD23, BUD31, CALCOCO1, CAMTA2, CAPN2, CARM1, CASZ1, CBX1, CBX2, CBX3, CBX4, CBX5, CBX6, CBX7, CBX8, CCAR2, CCND2, CDAN1, CDCA5, CDK2, CDK4, CDKN2A, CDX1, CDX2, CDX4, CDYL, CEBPA, CEBPB, CEBPD, CEBPE, CEBPG, CECR2, CENPA, CENPB, CENPC, CENPF, CENPP, CENPS, CENPV, CENPW, CENPX, CFDP1, CGGBP1, CHAF1A, CHAF1B, CHD1, CHD1L, CHD2, CHD3, CHD4, CHD5, CHD6, CHD7, CHD8, CHD9, CHEK1, CHMP2A, CHMP7, CHRAC1, CIC, CITED2, CLOCK, CNOT12, COPRS, COPS5, COPS9, CPSF6, CREB1, CREB3, CREB3L1, CREB3L2, CREB3L3, CREB3L4, CREB5, CREBBP, CREBL2, CREBZF, CREM, CRX, CSNK2A1, CSNK2A2, CSRNP1, CSRNP2, CSRNP3, CTBP1, CTCF, CTCFL, CTNNB1, CTR9, CUX1, CUX2, DAPK3, DAXX, DBF4B, DBP, DBX1, DBX2, DCAF1, DDIT3, DDX11, DDX21, DDX23, DEAF1, DEK, DFFA, DFFB, DHX9, DIRAS3, DLX1, DLX2, DLX3, DLX4, DLX5, DLX6, DMAP1, DMBX1, DMRT1, DMRT2, DMRT3, DMRTA1, DMRTA2, DMRTB1, DMRTC1, DMRTC1B, DMRTC2, DNAJC2, DNAJC9, DNMT1, DNMT3A, DNMT3L, DOT1L, DPF1, DPF2, DPF3, DPPA3, DPRX, DPY30, DR1, DRGX, DSCC1, DTX3L, DUXA, DVL3, E2F1, E2F2, E2F3, E2F4, E2F5, E2F6, E2F7, E2F8, EBF1, EBF2, EBF3, EBF4, EED, EGR1, EGR2, EGR3, EGR4, EHF, EHMT1, EHMT2, EIF3E, ELF1, ELF2, ELF3, ELF4, ELF5, ELK1, ELK3, ELK4, ELL, EME1, EMSY, EMX1, EMX2, EN1, EN2, ENC1, ENY2, EOMES, EP300, EP400, EPAS1, EPC1, EPC2, ERCC6, ERCC6L, ERCC6L2, ERF, ERG, ESCO1, ESCO2, ESR1, ESR2, ESRRA, ESRRB, ESRRG, ESX1, ETS1, ETS2, ETV1, ETV3, ETV4, ETV5, ETV6, ETV7, EVX1, EVX2, EXOSC10, EXOSC3, EXOSC4, EXOSC5, EYA1, EYA2, EYA3, EYA4, EZH1, EZH2, FAAP100, FAAP20, FAAP24, FAM111A, FAM111B, FAM47E, FAM50A, FAM50B, FANCA, FANCB, FANCC, FANCD2, FANCE, FANCF, FANCG, FANCI, FANCL, FANCM, FANK1, FBH1, FER, FERD3L, FEV, FIGLA, FIZ1, FLI1, FOS, FOSB, FOSL1, FOSL2, FOXA1, FOXA2, FOXA3, FOXB1, FOXB2, FOXC1, FOXC2, FOXD1, FOXD2, FOXD3, FOXD4, FOXD4L1, FOXD4L3, FOXD4L4, FOXD4L5, FOXD4L6, FOXE1, FOXE3, FOXF1, FOXF2, FOXG1, FOXH1, FOXI1, FOXI2, FOXJ1, FOXJ2, FOXJ3, FOXK1, FOXK2, FOXL1, FOXL2, FOXM1, FOXN1, FOXN2, FOXN3, FOXN4, FOXO1, FOXO3, FOXO4, FOXO6, FOXP1, FOXP2, FOXP3, FOXP4, FOXQ1, FOXR1, FOXR2, FOXS1, GABPA, GATA1, GATA3, GATA4, GATA5, GATA6, GATAD1, GATAD2A, GATAD2B, GBX1, GBX2, GCM1, GCM2, GFI1B, GLMN, GLYR1, GMEB1, GMEB2, GPX1, GPX4, GRHL1, GRHL2, GRHL3, GRWD1, GSC, GSC2, GSK3A, GSX1, GSX2, H1-0, H1-1, H1-10, H1-2, H1-3, H1-4, H1-5, H1-6, H1-7, H1-8, H2AB1, H2AB2, H2AB3, H2AC1, H2AC11, H2AC12, H2AC13, H2AC15, H2AC16, H2AC17, H2AC18, H2AC19, H2AC20, H2AC21, H2AC25, H2AC4, H2AC6, H2AC7, H2AC8, H2AJ, H2AL3, H2AP, H2AX, H2AZ1, H2AZ2, H2BC1, H2BC10, H2BC11, H2BC12, H2BC12L, H2BC13, H2BC14, H2BC15, H2BC17, H2BC18, H2BC21, H2BC26, H2BC3, H2BC4, H2BC5, H2BC6, H2BC7, H2BC8, H2BC9, H2BK1, H2BW1, H2BW2, H3-3A, H3-3B, H3-4, H3-5, H3-7, H3C1, H3C10, H3C11, H3C12, H3C13, H3C14, H3C15, H3C2, H3C3, H3C4, H3C6, H3C7, H3C8, H3Y1, H3Y2, H4C1, H4C11, H4C12, H4C13, H4C14, H4C15, H4C2, H4C3, H4C4, H4C5, H4C6, H4C7, H4C8, H4C9, HAND1, HAND2, HASPIN, HAT1, HBP1, HCFC1, HCFC2, HDAC1, HDAC10, HDAC11, HDAC2, HDAC3, HDAC4, HDAC5, HDAC6, HDAC7, HDAC8, HDAC9, HDX, HELLS, HELT, HEMK2, HES1, HES2, HES3, HES4, HES5, HES6, HES7, HESX1, HEY1, HEY2, HEYL, HHEX, HIC1, HIF1A, HIF3A, HIRA, HIRIP3, HJURP, HLCS, HLF, HLTF, HLX, HMBOX1, HMG20A, HMG20B, HMGA1, HMGA2, HMGB1, HMGB2, HMGN1, HMGN2, HMGN3, HMGN4, HMGN5, HMGXB4, HMX1, HMX2, HMX3, HNF1A, HNF1B, HNF4A, HNF4G, HNRNPC, HNRNPK, HNRNPL, HNRNPU, HOMEZ, HOPX, HOXA1, HOXA10, HOXA13, HOXA2, HOXA3, HOXA4, HOXA5, HOXA6, HOXA7, HOXA9, HOXB1, HOXB13, HOXB2, HOXB3, HOXB4, HOXB5, HOXB6, HOXB7, HOXB8, HOXB9, HOXC10, HOXC11, HOXC13, HOXC4, HOXC5, HOXC6, HOXC8, HOXC9, HOXD1, HOXD10, HOXD11, HOXD12, HOXD13, HOXD3, HOXD4, HOXD8, HOXD9, HP1BP3, HPF1, HR, HSF1, HSF2, HSF4, HSFX1, HSFX2, HSFX3, HSFY1, HSFY2, HTRA2, ICE1, ICE2, ID2, IFI16, IGF2, IKZF1, INCENP, ING1, ING2, ING3, ING4, ING5, INO80, INO80B, INO80C, INO80D, INO80E, IPO4, IRF1, IRF2, IRF3, IRF4, IRF5, IRF6, IRF7, IRF8, IRF9, IRX1, IRX2, IRX3, IRX4, IRX5, IRX6, ISL1, ISL2, IST1, ISX, ITGB3BP, JAK2, JARID2, JDP2, JMJD1C, JMJD6, JUN, JUNB, JUND, KANSL1, KANSL2, KANSL3, KAT2A, KAT2B, KAT5, KAT6A, KAT6B, KAT7, KAT8, KCNQ1, KDM1A, KDM1B, KDM2A, KDM2B, KDM3A, KDM3B, KDM4A, KDM4B, KDM4C, KDM4D, KDM4E, KDM5A, KDM5B, KDM5C, KDM5D, KDM6A, KDM6B, KDM7A, KDM8, KIF22, KLF1, KLF10, KLF11, KLF12, KLF13, KLF14, KLF15, KLF16, KLF17, KLF2, KLF3, KLF4, KLF5, KLF6, KLF7, KLF8, KLF9, KLHDC3, KMT2A, KMT2B, KMT2C, KMT2D, KMT2E, KMT5A, KMT5B, KMT5C, L3MBTL1, L3MBTL2, L3MBTL3, L3MBTL4, LBX1, LBX2, LDB1, LEMD2, LEUTX, LHX1, LHX2, LHX3, LHX4, LHX5, LHX6, LHX8, LHX9, LIN54, LMNA, LMNB1, LMNB2, LMX1A, LMX1B, LOXL2, LRIF1, LRWD1, LSM11, LYL1, MACROH2A1, MACROH2A2, MAD2L2, MAEL, MAF, MAFA, MAFB, MAFF, MAFK, MAGED1, MAU2, MAX, MBD2, MBD3, MBTD1, MCM2, MCM3AP, MCM7, MCRS1, MEAF6, MECOM, MECP2, MED10, MEF2A, MEF2B, MEF2C, MEF2D, MEIS1, MEIS2, MEIS3, MEN1, MEOX1, MEOX2, MESP1, MESP2, METTL23, METTL3, METTL4, MGA, MIER1, MIS18A, MITF, MIXL1, MKI67, MKX, MLLT1, MLLT3, MLX, MLXIP, MLXIPL, MNT, MNX1, MORC1, MORC2, MORF4L1, MORF4L2, MOS, MPHOSPH8, MPND, MRGBP, MSC, MSGN1, MSH6, MSL1, MSL2, MSL3, MSL3B, MSX1, MSX2, MTA1, MTA2, MTA3, MTBP, MTF2, MTHFR, MUC1, MXD1, MXD3, MXD4, MXI1, MYB, MYBBP1A, MYC, MYCL, MYCN, MYF5, MYF6, MYOCD, MYOD1, MYOG, MYSM1, MYT1, MYT1L, NAA60, NACC2, NANOG, NAP1L1, NAP1L2, NAP1L3, NAP1L4, NAP1L5, NASP, NCAPD3, NCOA1, NCOA2, NCOA3, NCOR1, NCOR2, NCR1, NDN, NEDD4, NEUROD1, NEUROD2, NEUROD4, NEUROD6, NEUROG1, NEUROG2, NEUROG3, NFAT5, NFATC1, NFATC2, NFATC3, NFATC4, NFE2, NFE2L1, NFE2L2, NFE2L3, NFIA, NFIB, NFIC, NFIL3, NFIX, NFKB1, NFKB2, NFRKB, NFX1, NFXL1, NFYA, NFYB, NFYC, NHLH1, NHLH2, NIPBL, NKX1-1, NKX1-2, NKX2-1, NKX2-2, NKX2-3, NKX2-4, NKX2-5, NKX2-6, NKX2-8, NKX3-1, NKX3-2, NKX6-1, NKX6-2, NKX6-3, NOBOX, NOP53, NOTO, NPAS1, NPAS2, NPAS3, NPAS4, NPM1, NPM2, NPM3, NR0B1, NR0B2, NR1D1, NR1D2, NR1H2, NR1H3, NR1H4, NR1I2, NR1I3, NR2C1, NR2C2, NR2E1, NR2F6, NR3C1, NR3C2, NR4A1, NR4A2, NR4A3, NR5A1, NR5A2, NR6A1, NRIP1, NRL, NSD1, NSD2, NSD3, NSMF, NUCKS1, NUDT5, NUFIP1, OBI1, OGT, OIP5, OLIG1, OLIG2, OLIG3, ONECUT1, ONECUT2, ONECUT3, ORC2, ORC3, ORC5, OSR1, OTP, OTX1, OTX2, OVOL3, PADI2, PADI4, PAK1, PARK7, PARP1, PARPBP, PAWR, PAX1, PAX2, PAX3, PAX4, PAX5, PAX6, PAX7, PAX8, PAX9, PBRM1, PBX1, PBX2, PBX3, PBX4, PBXIP1, PCGF2, PCGF3, PCGF5, PCID2, PCNA, PDS5A, PDS5B, PDX1, PELP1, PGR, PHC2, PHF1, PHF10, PHF12, PHF13, PHF19, PHF2, PHF20, PHF21A, PHF8, PHOX2A, PHOX2B, PIH1D1, PIK3CA, PINK1, PITX1, PITX2, PITX3, PKN1, PKNOX1, PLCB1, PLK1, PLK2, PML, POGZ, POLA1, POLE3, POU1F1, POU2F1, POU2F2, POU2F3, POU3F1, POU3F2, POU3F3, POU3F4, POU4F1, POU4F2, POU4F3, POU5F1B, POU5F2, POU6F1, POU6F2, PPARA, PPARD, PPARG, PPARGC1A, PPHLN1, PPM1D, PPP1R10, PPP4C, PPP4R2, PPP4R3B, PRAME, PRDM10, PRDM14, PRDM16, PRDM5, PRDM6, PRDM7, PRDM9, PRKAA1, PRKAA2, PRKCB, PRM1, PRM2, PRM3, PRMT5, PRMT6, PRMT7, PROP1, PROX1, PROX2, PRRX1, PRRX2, PSIP1, PTF1A, PWWP3A, RAD21, RAD51, RAD51AP1, RAD54B, RAD54L, RAD54L2, RAG1, RAG2, RAN, RARA, RARB, RARG, RAX, RAX2, RB1, RBBP4, RBBP5, RBBP7, RBL1, RBL2, RBM15, RBM15B, RBMX, RBPJ, RBPJL, RCBTB1, RCC1, RCCD1, RCOR1, RCOR2, REL, RELA, RELB, RERE, RESF1, RFPL1, RFPL2, RFPL3, RFPL4A, RFPL4AL1, RFX1, RFX2, RFX3, RFX4, RFX5, RFX6, RFX7, RFX8, RHOXF1, RHOXF2, RHOXF2B, RIF1, RING1, RIOX1, RLIM, RNF168, RNF2, RNF20, RNF40, RNF8, RORA, RORB, RORC, RPA2, RRP1B, RRP8, RSBN1, RSF1, RUNX1, RUNX2, RUNX3, RUVBL1, RUVBL2, RXRA, RXRB, RXRG, SAFB, SALL1, SALL4, SAMD1, SAP130, SAP30, SAP30L, SART3, SATB1, SATB2, SCMH1, SCRT2, SCX, SDR16C5, SELENOF, SET, SETD1A, SETD1B, SETD2, SETD3, SETD5, SETD7, SETDB1, SETDB2, SETMAR, SETSIP, SF3B1, SFMBT1, SFPQ, SFR1, SGF29, SHLD1, SHLD2, SHLD3, SHOX, SHOX2, SHPRH, SIM1, SIM2, SIN3A, SIN3B, SINHCAF, SIRT1, SIRT2, SIRT6, SIRT7, SIX1, SIX2, SIX3, SIX4, SIX5, SIX6, SKIC3, SKIC8, SLF1, SLF2, SLX4, SMAD1, SMAD2, SMAD3, SMAD4, SMAD5, SMAD6, SMAD7, SMAD9, SMARCA1, SMARCA2, SMARCA4, SMARCA5, SMARCAD1, SMARCAL1, SMARCB1, SMARCC1, SMARCC2, SMARCD1, SMARCD2, SMARCD3, SMARCE1, SMC2, SMC3, SMCHD1, SMCR8, SMYD1, SMYD2, SMYD3, SMYD5, SNAI1, SNAI2, SOHLH1, SOHLH2, SOX1, SOX10, SOX11, SOX12, SOX13, SOX14, SOX15, SOX17, SOX18, SOX2, SOX21, SOX3, SOX30, SOX4, SOX5, SOX6, SOX7, SOX8, SOX9, SP1, SP2, SP3, SP4, SP5, SP6, SP7, SP8, SP9, SPDEF, SPHK2, SPI1, SPIB, SPIC, SPIN1, SPRTN, SPTY2D1, SRCAP, SREBF1, SREBF2, SRF, SRPK1, SRPK2, SRY, SS18, SS18L1, SSRP1, ST18, STAG1, STAG2, STAG3, STAT1, STAT2, STAT3, STAT4, STAT5A, STAT5B, STAT6, STPG4, SUDS3, SUPT16H, SUPT4H1, SUPT6H, SUV39H1, SUV39H2, SUZ12, SWI5, SYCP1, TADA2A, TADA2B, TAF1, TAF4, TAF5, TAF6L, TAL1, TAL2, TASOR, TASOR2, TBL1XR1, TBP, TBR1, TBX1, TBX10, TBX15, TBX18, TBX19, TBX2, TBX20, TBX22, TBX3, TBX4, TBX5, TBX6, TBXT, TCF12, TCF15, TCF21, TCF23, TCF3, TCF4, TCF7L1, TCF7L2, TCFL5, TCP1, TDG, TDRD3, TEAD1, TEAD2, TEAD3, TEAD4, TEF, TELO2, TET1, TET2, TET3, TFAP2A, TFAP2B, TFAP2C, TFAP2D, TFAP2E, TFAP4, TFCP2, TFCP2L1, TFDP1, TFDP2, TFDP3, TFE3, TFEB, TFEC, TFPT, TGIF1, TGIF2, TGIF2LX, TGIF2LY, TGM2, THAP1, THAP11, THAP5, THAP7, THRA, THRB, TIMELESS, TIPIN, TLK1, TLK2, TLX1, TLX2, TLX3, TMPO, TNP1, TNP2, TOP1, TOP2B, TOX, TOX4, TP53, TP63, TP73, TPR, TPRX1, TRIM24, TRIM27, TRIM28, TRIM45, TRIM56, TRNP1, TRPS1, TRRAP, TSHZ1, TSHZ2, TSHZ3, TSPY1, TSPY10, TSPY2, TSPY3, TSPY4, TSPY8, TSPY9, TSPYL1, TSPYL2, TSPYL4, TSPYL5, TSPYL6, TSSK6, TTF2, TTI1, TTI2, TWIST1, UBA1, UBE2A, UBE2B, UBE2U, UBP1, UBR2, UCHL5, UHRF1, UHRF2, UIMC1, UNCX, UPF1, USF1, USF2, USP16, USP21, USP22, USP3, USP49, UTP3, UTY, UXT, VAX1, VAX2, VCX, VDR, VENTX, VPS72, VRTN, VSX1, VSX2, WAC, WAPL, WBP2, WDR43, WDR5, WDR76, WDR82, XRCC1, YEATS2, YEATS4, YTHDC1, YY1, ZBED1, ZBED2, ZBED3, ZBED4, ZBED6, ZBTB1, ZBTB18, ZBTB22, ZBTB32, ZBTB33, ZBTB34, ZBTB37, ZBTB43, ZBTB46, ZBTB5, ZBTB7A, ZBTB8B, ZC3H6, ZC3H8, ZDBF2, ZEB1, ZEB2, ZFHX2, ZFHX3, ZFHX4, ZFP57, ZFPM1, ZFPM2, ZFX, ZFY, ZGPAT, ZHX1, ZHX2, ZHX3, ZMPSTE24, ZMYND11, ZNF174, ZNF304, ZNF335, ZNF385A, ZNF396, ZNF445, ZNF446, ZNF462, ZNF487, ZNF518A, ZNF518B, ZNF580, ZNF618, ZNF705A, ZNF711, ZNF740, ZNF827, ZNFX1, ZNHIT1, ZRANB3, ZSCAN1
